Paper: PMC11720885
Gene lists read by software from the paper's tables and supplementary files (Rummagene). Names were converted to human gene symbols, whatever the organism studied; row order is not kept.

Column: 40168_2024_1997_MOESM1_ESM.xlsx-Protein_identifications-Gene_name
Genes (1868): SHMT1 EIF3K HM13 SERPINA1 RPL22 CCT4 PITPNA PSMC1 TXNDC5 KRTAP13-2 ARPC4 ABCF3 LIN7C PCMT1 ARL3 CYP2S1 ARL8B ANPEP TAGLN2 SERPINF1 ESYT1 SPRR1A CRIP2 ATP6V1B2 ATP13A4 DNAJC7 NDUFA10 EEF1G EPS8L1 GAA AGK C3 CYC1 ABCD3 XRN1 EIF4G2 CA3 GLRX3 NSF ATOX1 GLG1 TSPO PTPA SOD2 ATP5F1D VTN PSMB9 HPX OGDH ACP3 F11R CTSH CKMT2 IL18 SUB1 SERPINA3 ALDH9A1 COPS6 TOP1 PEX11B A2M RAB7A GLIPR2 IDE KRT75 P4HB SF3A3 FPR2 SERPINI1 PFDN5 RPTN PGK1 EVI2B UACA TF ARPC1A PMM2 DDB1 EIF2A S100A7A BPGM PSMD6 NLRC4 FDCSP RPS5 GPD2 CLTC SEC11A GRHPR DSC3 KRT9 PLCD1 PDHA1 CRYAB PRSS8 MYH10 BLMH DLST PSMA6 RPS25 CNDP2 SLC25A5 ITIH2 PSMC2 SRP54 PLS3 ERO1A ESD MGP VAT1 GDPD3 APPL1 FAM114A2 KRT8 ANXA7 POF1B CBR3 RIPK1 SDCBP2 DHX9 APOA2 S100A8 PPP3CA GLO1 ATP5F1A RBBP4 KRT7 PGLYRP1 CARHSP1 MYH2 KCTD12 PPP4R1 PSMC4 MEMO1 ETFA CTSF IPO5 ATP6V1G1 ECH1 KPRP KRT1 TPP2 DCD SH3BGRL3 B2M UBA5 MYO1D SRPK1 DNM1L FGB CALR HSPA4L H3-7 OSTC ATG7 MMP8 LYPD2 COL6A2 YWHAG MELTF COL14A1 PDXK CYB5R3 SRI ECHS1 ERP44 TOR1AIP1 ATP5PD G3BP1 TRIM28 CTNNB1 APOA1 UGGT1 AKR1A1 GSTO1 DCTN3 MANBA SFRP1 LYZ ITGB2 VDAC1 GRK6 GSTM3 CLIP1 TPPP3 NDUFS3 PPP1CB SNX5 HDGF PADI1 CRYZ TMPRSS11E SLC25A3 OTUB1 IQGAP1 SKP1 ADIRF ENDOD1 IGF2R RARRES1 PCBP1 DOP1B AP1B1 ARHGAP9 ARHGDIB RPS4X DEK ATP2A3 PSMD3 ALDH1A3 PPL CKM HNRNPDL SEPTIN9 GPX3 CST1 ATP6V1H SEC31A PAICS PSMD2 RNASE3 HMGB3 SDR9C7 AFDN CEACAM7 UNC13D RPS28 EML2 CAPN7 GNG12 APRT MAP1S LAMTOR3 EEF1B2 LACRT MYL1 STT3B ALDH1A1 CAPNS2 SCGB3A1 DHX57 LAMTOR1 QSOX1 HSPE1 CAMP DERA EPRS1 ANXA5 SCP2 CHIT1 SPTBN1 RAB8A RPL14 HSPA6 ATG3 FASN GYG1 NIBAN1 EPHX1 PAFAH1B1 DCTN1 SACM1L UBE2V2 SNRPA LRRC59 C9 WDR1 C6orf58 HACD4 UBR4 TMPRSS11B MVK ATP5MF FGA EXOC3 DTX2 UBE2K STK4 PYCARD SEC22B SERPINB13 SF3B6 HP1BP3 CYRIB PRSS27 KRT71 SRSF1 CST3 MUC1 PRDX2 CKB ALOX12 MVD S100A4 DPYSL2 RPS12 VSIG10L STX7 PRMT5 C1QBP C1QA PLA2G4D PDIA4 C1QC GNPTG PITPNB MTCH2 PDLIM2 RPL18A FLOT1 CEACAM8 LTB4R NDRG2 LRRC26 RPS3 KLK7 ARHGDIA LYPLA1 TRIM16 TOM1 CNP ACAT1 CD2AP HNRNPH3 ST13 SDHA DSC2 PREX1 NHLRC2 SNRPD2 PLA2G4E TPD52L1 C6orf132 KRT19 SAR1B IPO7 RPS14 ARPC2 RETN NAGK ARHGAP25 ARG1 RPA1 MYL4 SPARCL1 AHNAK TOR2A HVCN1 FAM162A CA6 HNRNPUL2 ARSB EPN3 CBX3 PPP2R5D LSM3 PMPCB DOCK8 CTTN TRIP10 C1orf116 H1-2 ANXA6 STARD5 APBB1IP KLK13 PSMA2 ATP2A2 EPPK1 G6PD SPRR2E SPINT1 SDHB NADSYN1 HOOK1 RPL4 IREB2 CSNK2B SORL1 CAPN2 PLG KRT3 NIT2 ARFIP1 CAMK2D TMED7 EIF6 HP DDAH2 RPS15A GSTK1 VDAC2 PSMB2 EEF1E1 RPL29 SPTA1 CCT5 PLP2 A2ML1 GNB2 FOLR3 APCS ENO3 ITGAM FN1 ACTR3 LDHB CTSC GPC1 RPS7 ACO1 DRG1 CZIB S100A16 CTSB ATP11B CAPN1 NSFL1C PTMA ALAD YWHAZ FGG RPL32 SCIN UBE2M ERH LANCL1 CPE TIMELESS LMAN2 TKT ZYX GMPS APEX1 CALML5 CES2 MBOAT7 C4BPA HNRNPM FOLR1 EWSR1 PRELP PLS1 MSN KRT5 ZG16B ELANE GCLC MYDGF CEACAM6 CEPT1 PREP GFPT1 BROX NAPG TRIM29 PSMB3 CA2 ATG5 HDAC1 CCT8 ATP6V1F COPB2 DLAT RUVBL2 NCCRP1 LMO7 NACA NT5C3A COX5A MME ZDHHC13 DOK3 CAPZA1 ENOPH1 ILK XPNPEP1 RBM8A FAM114A1 MARCKS KRT23 PABPC1 LMNB2 SHMT2 ENO1 CFI BLVRA RPLP0 YWHAB ABLIM1 GBF1 RAC1 CPSF7 PDGFC GSDMA C1QB RPS27A NME2 COTL1 CDC5L EIF3E CASP1 BNIPL ATP5PF FUCA1 STXBP3 COX4I1 SERPINB12 TXN LIMS1 DNAJB11 LTA4H CNN3 GC LRBA BBOX1 SERPINB10 COA3 PAK2 KRT72 UBE2N CYB5R1 GFUS GNB4 CYB5R2 AKR1C3 DHRS1 RAD23B SERPINB5 LMNB1 GNS FCGBP PPA1 PNP IARS2 GBP7 VPS4A CIAPIN1 SRSF7 ATP5F1C BAG6 AP1G1 PITHD1 PRTN3 MPST PSMB8 SBDS AFM TALDO1 KPNB1 KRT10 ISOC1 AP3B1 FETUB PSMC5 BPIFB1 KRT13 KLK6 TJP2 SNRPD3 GLUL FARSB ERP29 RACK1 CDV3 SERPINB1 PGRMC1 CP DYNLL2 RPL28 RELCH CDC42 AKR7A2 ITLN1 GDA VCP DES CAPRIN1 SBSN LETM1 CPS1 IPO9 PRDX4 VNN2 NDUFB10 DBNL NANS GMPPB RABGGTA PSMD11 SRP9 BPIFA1 ANKRD22 PGD MYH7 TSTD1 USO1 RAB27B PSMA4 DNAJA2 HADH MYH4 EIF2S2 AK4 SRP14 SOD1 PYGM TFRC FDPS DPM1 SDF4 KYAT3 BPI CFB ACTR2 RAB1A PAM KRT14 ASAH1 ANP32B UQCRC1 NPM1 TRAP1 ETFB BCAP31 HUWE1 PGM1 CEACAM5 SERPINA4 ACO2 MYL6B IDI1 PBDC1 PFDN2 LSS PKP3 DDI2 RBP4 ANXA2 MX1 DAPP1 ATP6V1A TIMP2 RAB11FIP1 IDH1 GSTM4 LRRC20 AZGP1 PDCD5 SF3B1 PEPD S100A14 PRXL2A ALDH2 CD44 BRK1 HEPHL1 NEBL PURA FNTA TUFT1 NAXE TPT1 WDR47 GSPT1 PSMA1 CAPG F2 HADHA CAD IL16 AHCY APEH DSG1 CST5 KRT31 PPP2R2A THEMIS2 COPG1 UPF1 DYNC1H1 OSBPL8 COX7A2 TXNDC17 TMEM43 NDUFS4 SFN EIF3B RASSF5 SDC1 PPIA NME1 HDLBP FUBP1 BAG3 ECI1 SUMF2 SSR4 CYB5A UBL3 RHOG HSPH1 ERAP1 AMBP TJP1 LAMP1 STX12 WASF2 SERPINB4 TPM1 MFGE8 ZNF207 ADA RUVBL1 RASAL1 LY6G6C SNCG ADPRS PLBD1 PPIB LASP1 PHGDH POR C4B_2 NAP1L1 ALOX5AP TLR2 LXN TUBB SRSF11 UGP2 ERLIN2 NCKAP1L PGM3 PNN RPL23A VPS26A S100A7 RPS6KA1 HAL RAB27A SCEL JCHAIN CTNNA2 BACC1 APOC3 TNPO1 CAPZA2 GOLM1 A1BG ATP6V0A1 PDHB RARS1 IL36G GMDS FKBP1A POFUT1 FGR NIBAN2 SEPTIN5 VDAC3 RAB10 TUBA4A GM2A NLRX1 ALDH3A2 RNPEP EIF2B3 RAP2B DDX17 NPC2 KRT2 MACROH2A1 PPA2 ACTN4 TXNRD1 SLC25A6 CFL1 SLC2A1 PDCD6IP H1-0 RPS3A KRT12 KHSRP LRPPRC PPP1R7 NPLOC4 CCT2 ETF1 EZR UPP1 C5AR1 RO60 WASHC4 IL1RN NCSTN COPB1 LSM2 EIF2S1 NAA50 ABRAXAS2 RPL23 RTN3 KRT78 RPL27A CLCA4 RPN1 CBR1 SPTBN2 LRRFIP2 FLG SUN2 RP2 OXSR1 CTNNBIP1 FAU ATP5ME LAP3 NQO1 CTNNA1 MYO1C TAX1BP3 FABP5 PSMA7 VCL CRP PTK6 ANK1 RSU1 CST4 PRDX6 MYH3 YWHAH PSMB1 GYS1 RETREG3 ULBP2 UCHL5 PPIL3 ANXA1 KLK1 IGLL1 GNAQ PGLS TTLL12 DNAJC3 ATP13A1 PICALM GDI2 HSP90AA1 TPM4 GARS1 ACOT7 ECI2 CARS1 ACSL1 AIMP1 IMMT TES TRADD RPS18 BTF3 NT5C2 PFN1 PRR4 STIP1 GALNS HAGH GANAB RAP1B PSMB6 ACSL3 FH PSAP FLNB COMT EIF3F PARK7 LNPK STRAP TMOD3 RPS29 TMEM40 PKP1 PIR KRT84 CPPED1 RAB2A UQCRC2 GSS NPEPPS PLIN3 GSTP1 VAMP8 CAND1 UQCRB RLIG1 LGALS1 ORM1 KPNA3 S100A2 CXCL5 MSLN TARS1 HEBP1 PDLIM5 CAP1 PHB1 SPTAN1 UQCRH PSMC3 GNAI3 DDX3X FLII ABI1 CDH1 MTHFD1 HNRNPC SPRR2A CPNE1 SRPRA RANBP1 LGALSL FAH SNRPA1 GSTM1 RER1 SNX12 ELAVL1 CTSD PRKAR2A RPL8 DCTN2 SNRNP200 PRKDC H1-10 RPL17 XRCC5 ACAA2 RAB14 GALNT6 DECR1 RCC2 KRT6B PADI2 VARS1 CSE1L UTRN GRK2 MYO6 ITSN2 KIF5B SLTM BPIFA2 DNAJC5 CD59 HMOX2 ADD3 RPS2 DDAH1 GMPPA EIF5A AK2 CTSZ GAPDH RPS27L SQOR ADH7 EIF5 HSD17B12 RPS16 OSBPL9 RPS24 PAFAH1B2 IL36A PTPRJ MTAP CILK1 AGPS RPS27 CD14 NCLN PPP2R1B HSD17B4 FBL HSPB8 CORO1C APOH SDR16C5 CERS3 PITRM1 PSMD13 GLTP EIF2B5 TSG101 SASH1 BST1 TGM5 ITIH4 RASSF2 MAT2A ARPC1B CAB39 EVPL ME1 HARS1 ALOX5 GBA1 CAT EIF3L RPL7A KRT86 SRPRB TWF1 IMPDH2 CAMK2G CHKB DSG3 RPL13A EPB41 SF3B2 PRR27 UQCR10 RTCA SH3GLB2 ATP5F1B LARS1 MAP2K1 SLURP2 HYOU1 BDH1 HMGB1 CALML3 SERPINA7 KRAS SYPL1 CHI3L1 NAMPT FAM3D PLTP KRT80 ENDOU TFF3 JUP CSRP1 MYL11 DNM2 RNH1 SLC75A1 PYGL ARPC3 NDUFA9 S100A12 SORD S100A11 SEPTIN2 DAG1 EIF3M TRAPPC3 ALDH4A1 AGA RPS19 CRYBG2 H1-5 RPL12 PPP1R12A RPS11 FARSA PLA2G2A GCN1 RPS13 CORO1B DPP3 ORM2 S100A13 PPP2R5A RPL27 MUC5B DMBT1 PA2G4 SSBP1 SOD3 VIM NBEAL2 UFL1 GCA SNRPE TPI1 ARMC8 DSC1 RDX NARS1 MYO1E OPRPN RPIA KRT76 PFN2 CCL28 PSMB5 SERPINB2 SSR1 SLC27A4 ALDOA LNX1 SACK1H COMMD10 ILF2 UBE2L3 PSMD4 DRG2 EEF2 POTEE DAAM1 LGALS3BP COPS2 ATL3 MAPK14 PIP GAPVD1 H1-4 GNE TSLIG3A CSTA EEF1D MYH14 AARS1 KRT17 U2AF2 CKAP4 PSMD14 GRPEL2 ANO10 RAB18 GLOD4 SMAD6 ICAM3 PSME2 TMPRSS11D STAU1 STT3A MBOAT2 RPL6 SF3B3 LMAN1 MDH2 STRN4 AK1 HK3 ANXA11 FKBP4 CEACAM1 H1-3 CSNK2A1 IMPDH1 HNRNPD TPP1 MAB21L4 RAB31 MVP TUFM CCT7 ARF6 GLUD1 GNG2 RAC2 LAMP2 DIAPH1 CTSA FBLN5 SLK SERPINB6 CD63 TACSTD2 NDUFS1 LYPD3 ACADVL HADHB RPS20 RBM39 KLC1 CUL3 ZNF185 EEA1 ETHE1 TMED9 FKBP3 CFL2 C5 CRNN SPRR1B XRCC6 FCER1G PPBP HINT1 RAN TCHH LCN2 CD177 APOE PEF1 OS9 SULT2B1 RAB35 KARS1 SERPINC1 CCDC6 CALU IGFBP7 GALK1 ATIC RNASE4 NCF4 SERPIND1 NHERF1 CYP4F22 USP7 TWF2 AP3M1 FCAR HNRNPR KRT85 PSMC6 SELENBP1 CSK STAP2 LY6D EPX NCKAP1 HNRNPL DDX5 CRKL BPIFB2 MSRA NUDT19 CORO1A RRAD METAP1 HSPA5 CLIC3 SUCLG1 PLCG2 NDUFA13 FLNA RPL31 SYNCRIP IL36RN MGLL MYL6 KRT24 RPL10 TMX1 NONO TPM3 GPX1 ADSS2 LGALS7B FLOT2 MMAB IPO4 IDH3A ALDOC ARHGEF10L CELF1 DPYD SH3BGRL2 STXBP2 TMT1A RPS10 TYMP GGCT HNRNPA2B1 ARHGAP1 CES1 AMPD3 USP15 GBE1 STIM1 NDUFB4 CS KTN1 UBE2I UBQLN1 DPP7 RAB21 IARS1 ATP5PB ALDH3A1 OLA1 SPRR3 PFKP PEA15 SNX3 PCK2 AACS CYSRT1 FTH1 HNRNPH1 RPL38 SLC25A1 HTN3 NDUFA5 TBCA WASHC5 DSP SLC4A1 LTF PDCD10 GBP6 COX6C UBA6 TMTC3 HPRT1 MPDU1 ACTB PRDX5 FCGR3B RPL21 CSTB LCP1 PPP2R1A RPL10A HBB CLIC1 AZU1 CTSS SNX9 YOD1 PTGES3 DYSF STAT3 RPL24 IDH2 RAP1A ADK UFC1 RAB3GAP1 APOA4 DHRS7 CFH PDIA6 HK1 MYL2 SNX6 HSP90B1 HRG SND1 PALLD EIF4A1 THBS1 NUDT5 FERMT3 APOBR HSPD1 RAB5B APMAP RNF39 EPHX2 RPS8 KYNU STAT1 RPLP2 KHDRBS1 OLFM4 ACOX3 GAK PLD2 ALDH7A1 RPL36 YKT6 FAHD1 KRT6A TOM1L2 GIPC1 PSMA5 RANBP9 CHI3L2 RALA RAB3GAP2 SKAP2 ACAA1 TLN1 NDUFA2 SERPINB3 DHRS9 SH3BGRL IGBP1 GMFG GRN QARS1 APOC1 DOCK2 SDCBP ADD1 MCFD2 MOGS STOML3 IVL HRNR LPO NUCB1 MPI FCN1 PRDX1 DDOST FMNL1 SLPI KRT16 CKMT1B PKM GNAI2 TOLLIP PSMD1 AP1M1 MT-CO2 RPN2 PPIC DNAJB1 KLK10 CLC ANXA4 TMEM109 UCHL3 PSMD5 TMSB10 KRT6C HNRNPA1 DBI CUTA NUCB2 RTN4 TUBB2A KRT4 CNOT12 ITCH TUBB4B RAB25 MMP9 KRT35 EFTUD2 TMPO VAPA PLEC NCF2 RPL13 SELENOI CSNK1A1 BZW1 MPO RNASE2 RAB1B ACOX1 RNASET2 PABPC4 ACTG1 DYNC1LI1 CCT6A MICAL1 ADRM1 ABRACL SEC61B PHB2 DLD AHSG GRPEL1 SPAG1 DSTN NPEPL1 ITPKC NAPA STMN1 EIF2AK2 NUMA1 CLTB BAIAP2 SRP68 AKR1C2 MIF RPL11 EPS15 KRT18 TGM3 ECM1 BANF1 MYH9 HNRNPK YWHAQ RPS6 PGRMC2 CRISP3 NUP93 ILF3 BLVRB HLA-A CST2 AP2A1 CTSG GRB2 ADISSP CD9 GMFB VAPB EHD4 ATP6V1C2 TTC9 FABP4 ARL1 BTD PEBP1 PTBP1 HNRNPU NAGLU TIMP1 PTGR1 PGAM1 LCN1 GATD1 GDI1 KRT36 AHNAK2 HSPA9 ACAT2 YWHAE ASPG HMGCS1 CANX PSMA3 NUP155 TMED10 CACYBP BZW2 SKIC8 FKBP2 COL6A1 PTX3 SCFD1 MAN1A1 EIF3A EIF3D TTR ATP6V0D1 KRTAP13-1 RPL5 KNG1 RHOA TXNDC12 MAPK1 SERBP1 ARPC5L HECTD1 TMED4 MPP7 UBE2V1 EHD1 RIPOR2 LMNA HNRNPA3 ERMP1 EIF3I SUCLG2 APPL2 AIP CGN WDR26 CHAD PLA2G4B CTNND1 NDUFB9 COASY SRM IMPA2 VPS35 PDLIM4 XPO1 HDHD2 PTPN6 ABHD14B HBA2 VSNL1 CYP4F3 ALOX12B NAP1L4 RTCB AP2M1 RAB5A SRSF3 NDRG1 RAB6A PSMD8 ACOT11 PFKL DDX1 CFAP47 PDLIM7 RPS26 DNAJB6 NHP2 CYBA PYGB HMOX1 DHX15 SNX1 PLOD1 EMD SERPINB8 PRPF40A NDUFV2 AKR1B10 CCT3 VSIG8 GNB1 PCYOX1 SCAMP2 LILRA6 GOT1 SEPTIN10 RPL18 RBM3 VPS29 NSDHL ATP5MK KRT34 GPC4 UBA3 GLRX PSME3 ATP6V1C1 LBR SIL1 STK24 RAD23A GNA15 AGL RBM14 MON2 LDHA TKFC ACADM CMPK1 HIBCH CLINT1 SEPTIN7 HCLS1 MYO18A MANF AIF1L RAB3D PSCA ACLY SNAP23 PPP1R13L COX5B GNA13 RPL35A LRG1 CPOX HSPA4 ESYT2 COPA PROS1 MTPN PACSIN2 DYNC1LI2 HNRNPUL1 LRRC57 MAPK3 CLU PRKCB PDIA3 UBA1 PPP1CA SPG11 EIF4G1 TNFSF13 SPINK7 RPL19 ANXA3 RAB5C KLK12 STAM2 GGH GALNT1 LSP1 PGM2 GAN PTPRC DARS1 HPR UNC45A ABCF1 RPL7 CPNE3 CNN2 TGM1 WARS1 CDSN STRN CYCS PRKCSH CPA4 SH3GLB1 AHSA1 SAMD9 H4C16 CYFIP1 BPNT2 SNRNP70 PON1 RPS9 ANP32E CTSL NAPRT RALB VASP NDUFA8 HOOK3 CRABP2 HBD HSPA8 MAL2 GSR KRT15 SCGB1A1 DMKN HOPX CYBB SARS1 MYH1 APOB TCN1 TUBA1B KIF13B VPS4B TST GET3 SERPING1 HBG1 HSD17B10 CPQ MUC7 CA1 TMSB4X RPSA PADI4 TECR PIGR RPL3 AGT RFLNB ACAP2 COXFA4L3 FLG2 TPM2 MRPL37 CRYBG1 SKIC3 YARS1 KRT33B COPZ1 INPP1 RRBP1 UFM1 BICDL2 TM9SF3 DAD1 TRA2B FURIN MAPRE1 HEBP2 PCBP2 ARPC5 PMVK VTA1 RPL30 BASP1 TRMT10C TCAF2 TCP1 QPCT ATP6AP1 MAP4 SPINK5 DNAJB9 TUBB6 LGALS3 PSMD7 GOT2 TBXAS1 CAPZB CDC37 SPTB MMUT SSH3 EFHD2 STOM SEC24C AIMP2 PDLIM1 RPS21 HLA-C NUCLEOLIN TXNL1 TREX2 S100P PSME1 SSB CFHR1 HSPA2 ATP2A1 SPCS3 EIF4H ACP1 PRCP KLK11 CMAS LRRC47 SH3GL1 DDX6 DHCR7 TPD52 RPS17 MAN2B1 MYZAP ALB ARCN1 NEDD8 ITIH1 CAPNS1 MDH1 TPD52L2 MYO1F RPS23 PRH2 USP14 ARHGAP10 FDXR HMGB2 GPI RNASE7 SFPQ CAST S100A6 SFXN1 HTRA1 EPHA2 LAD1 HSP90AB1 RAB8B ACTN1 ELOC S100A10 GSN OSTF1 USP5 HSPB1 GOLGA3 PDCD6 ANXA9 PGAM2 ATP5PO HCK MNDA S100A3 PRDX3 RPL34 RGS19 S100A9 SMR3B EPS8L2

Column: 40168_2024_1997_MOESM2_ESM.xlsx-Protein_list-Gene_name
Genes (124): HADHB MYDGF SPINK5 LRRC57 ATP6AP1 SIL1 PSMB2 PON1 VTN GC CDSN PSMA4 ALB SERPING1 APOE AP1B1 CFB VDAC2 A1BG OXSR1 SPTAN1 RASSF2 RCC2 CSTA C3 S100A6 ATL3 PSME2 RBP4 PSMA6 SCEL PTMA MARCKS PTPA IDH1 KRT4 ANK1 RPS16 SERPINA7 NAGK HPX PPIC SERPINF1 C5 BPNT2 RAB14 GDI2 CDH1 ITIH2 IGF2R DPP7 PPA2 PSMA2 NQO1 SH3GLB2 ANXA2 ZG16B C4BPA CTSA KLK7 CFH AGT GLO1 SELENBP1 EWSR1 TLR2 APOB SERPINA4 GLOD4 MDH1 PSMB3 PLEC SERPINC1 USP14 CP KTN1 CALR CAPNS2 FN1 APOA4 PRSS8 GAA NME1 APCS CACYBP CILK1 MUC7 MX1 PSMA3 KRT13 PPP2R1A TIMP2 ANPEP TF FOLR1 ESD EIF5A FETUB LDHB CRABP2 SOD1 UBE2I MAN2B1 PSMB1 TIMP1 ARCN1 HSD17B12 A2M NUDT5 GGCT STRN4 BANF1 ORM2 TCN1 GSS AHSG GBA1 FABP5 DNAJB6 KNG1 KRT78 APOH F2 CYB5R3

Column: 40168_2024_1997_MOESM9_ESM.pdf-0-ITGAM
Genes (20): CAP1 GYG1 S100A4 PYGL STOM PTPRJ ANXA3 GNAI2 DYSF CHI3L1 PTPRC NCF4 GSN GPI GLIPR2 MSN APMAP PFN1 LTA4H TLN1

Column: 40168_2024_1997_MOESM9_ESM.pdf-0-PDGFC
Genes (24): CD14 VAPA AIP NDUFS1 PAM NUCB1 PPP2R1A RPN1 RANBP9 BTD CALU DHX9 PLOD1 NAP1L4 COL6A1 XRCC6 LGALS3BP MAN1A1 DAAM1 AZGP1 B2M RNASET2 PLTP SFRP1
